Paper: PMC11425098
Gene lists read by software from the paper's tables and supplementary files (Rummagene). Names were converted to human gene symbols, whatever the organism studied; row order is not kept.

Column: main.nxml-Table_3-Gene
Genes (20): ACACA, CASP3, CASP9, CAV1, CD36, CDH1, CDK4, CEBPA, CXCR4, DNMT1, HMOX1, MTOR, NFKB1, NR3C1, PARP1, PPARG, PRL, SMAD4, STAT3, VIM
